Gene lists read by software from the paper's tables and supplementary files (Rummagene). Names were converted to human gene symbols, whatever the organism studied; row order is not kept.

Genes (21): AMOTL2 AXL CCN1 CCN2 CDH2 CFL2 COL6A1 DDR2 FRMD6 GAS6 ITGA5 ITGB5 LATS2 NR3C1 PDGFC PRNP RPL13A TGFB1 WWTR1 YAP1 ZEB1
Column: mmc1.docx-0-Unnamed_0
Caption: Supplementary material

Paper: PMC6710984
